Paper: PMC9226334
Source: Rummagene, which extracts columns of genes from supplementary tables. Genes are given as human symbols even where the study used another organism, and not in the table's order.

Column: Table_4.xlsx-Supplementary_Table_S4-Unnamed_1
Caption: asthma group, including 25 upregulated proteins and 17 downregulated proteins ( Figure 2D ; **Supplementary Table 4**)  Click here for additional data file
Genes (42): DEFA1, APMAP, PIGR, SAA1, HSPA5, PPBP, FGG, SCGB1A1, MMRN1, CFD, HSPG2, HBB, APCS, CFHR5, EFEMP1, ACTB, CETP, CD163, RNASE1, HBG2, THBS1, GTF2IRD2, A1BG, IGF1, ABCC2, HBD, ACTC1, DSP, FGB, CAMP, CRISP3, PON3, PF4V1, ANPEP, FGA, C1QA, F13A1, INHBC, SAA2, MASP2, APOM, VCAM1

Column: Table_4.xlsx-Supplementary_Table_S4-Unnamed_2
Caption: asthma group, including 25 upregulated proteins and 17 downregulated proteins ( Figure 2D ; **Supplementary Table 4**)  Click here for additional data file
Genes (25): CETP, APOM, PIGR, IGF1, ACTC1, F13A1, MMRN1, VCAM1, EFEMP1, A1BG, INHBC, C1QA, SAA2, HBG2, SAA1, HBB, CFHR5, PON3, PPBP, MASP2, APMAP, HBD, DEFA1, CAMP, ACTB

Column: Table_3.xlsx-Supplementary_Table_S3-Unnamed_1
Caption: upregulated proteins and 16 downregulated proteins, compared with healthy controls ( Figure 2C ; **Supplementary Table 3**)  Click here for additional data file
Genes (73): APOL1, PRSS1, SAA1, ORM1, SERPINA6, APOA4, PTGDS, CETP, GP5, THBS1, COMP, PON3, IGFBP6, LBP, AMBP, SAA4, LRG1, CAT, ORM2, CA1, PRDX2, LYVE1, MMRN1, BTD, HSPG2, PRDX1, SERPINA7, MBL2, C9, FGA, A1BG, APOC1, CTBS, ACTG1, FGB, APMAP, ITIH4, FETUB, C4BPB, GPLD1, DNAH14, C1QB, CD44, SERPIND1, PI16, FCGR3A, COLEC11, APOC4, CRP, LCAT, C1RL, HBA1, HSPA5, TLN1, F13A1, PROZ, DSP, FN1, ROR1, FGG, CAMP, HRNR, RNASE1, F12, IL1RAP, CFD, PLG, PIGR, APOM, APOH, HBB, FCN3, APCS

Column: Table_3.xlsx-Supplementary_Table_S3-Unnamed_2
Caption: upregulated proteins and 16 downregulated proteins, compared with healthy controls ( Figure 2C ; **Supplementary Table 3**)  Click here for additional data file
Genes (47): PIGR, LCAT, APOM, F13A1, CRP, FETUB, PON3, TLN1, C1QB, PROZ, ROR1, MBL2, APMAP, CYP21A2, HBB, LYVE1, AMBP, APOA4, PRDX2, APOC4, SAA1, BTD, APOL1, FN1, XPNPEP1, C4BPB, FCN3, PTGDS, ITIH4, CAMP, APOC1, LBP, ORM1, MMRN1, CETP, COMP, IGFBP6, PI16, APOH, SCN2A, C1RL, PRDX1, A1BG, GP5, ACTG1, CD44, SAA4

Column: Table_5.xlsx-Table_2-Unnamed_1
Caption: results, 23 DEPs were selected as the candidate biomarkers for further PRM analysis ( **Supplementary Table 5**)  Click here for additional data file
Genes (23): CAMP, APOA4, FGB, C1QB, FN1, SERPINA7, CRISP3, APOE, GP1BA, SAA4, CETP, THBS1, FGG, APCS, APOM, VWF, CA1, CRP, PPBP, SERPINA3, SAA1, FGA, HBD
